Paper: PMC12671688
Gene lists read by software from the paper's tables and supplementary files (Rummagene). Names were converted to human gene symbols, whatever the organism studied; row order is not kept.

Column: v1.xml-Table_1-Gene
Genes (9): G6PD, GSR, IDH2, LDHA, ME1, MTHFD1L, NADK, PDP1, PRPSAP2
